Source: Rummagene, which extracts columns of genes from supplementary tables. Genes are given as human symbols even where the study used another organism, and not in the table's order.

Genes (18): ACVR1B, CCL11, CCL15, CCL18, CHRDL1, CYCS, DKK3, ECM1, ENTPD5, IL1B, KIT, LTA, MDH1, MEPE, PLAT, PSMA2, ROBO2, SPINT1
Column: ALZ-21-e70066-s002.pdf-2-Symbol

Genes (15): AGER, C3, CAPG, CBX5, CDKN1A, CHIT1, DSC3, HGFAC, LCORL, LTF, MMP1, NUDC, POLR3F, PPY, RPSA
Column: ALZ-21-e70066-s002.pdf-2-Symbol_1

Genes (25): ADAMTS1, AGER, ANXA1, C4A, CCDC80, DAPK2, EDA2R, EGFR, EPHA1, EPHB6, FGA, FSHB, ICAM2, IL22RA1, KDR, KIT, KLK8, MMP12, PDE11A, PDE5A, PTN, PTPN2, SERPINF2, SPON1, TLR2
Column: ALZ-21-e70066-s002.pdf-3-Symbol

Genes (23): ADAMTS5, APC, ATP5F1B, BMPER, CCL14, CCNB1, CDK2, CGB5, CHIT1, CTSH, CXCL11, CXCL6, DLL4, FCGR1A, HGFAC, ITGAV, MSR1, PIGR, PLA2G4A, PRTN3, SELL, SIGLEC6, TNFAIP6
Column: ALZ-21-e70066-s002.pdf-3-Symbol_1

Genes (17): APC, C4A, CBX5, CCNB1, CDKN1B, DAPK2, DLL4, DSC3, FGA, HGFAC, ICAM2, ITGAV, LCORL, MEPE, MSR1, PDE5A, SIGLEC6
Column: ALZ-21-e70066-s002.pdf-5-Unnamed_1

Paper: PMC11953566
